Paper: PMC7018948
Source: Rummagene, which extracts columns of genes from supplementary tables. Genes are given as human symbols even where the study used another organism, and not in the table's order.

Column: 41525_2019_Article_112.nxml--Gene
Caption: purpose, we used the requirement of DAE of the target gene in normal breast tissue.**2**  BC risk loci with putative allele-specific miRNA bindingRNF115ATG10CCDC170ABHD8ISYNA1
Genes (6): APOC3 FGF20 MDM4 PALLD TOMM20 TP63

Column: 41525_2019_Article_112.nxml--Transcript
Caption: purpose, we used the requirement of DAE of the target gene in normal breast tissue.**2**  BC risk loci with putative allele-specific miRNA bindingRNF115ATG10CCDC170ABHD8ISYNA1
Genes (5): ABHD8 ATG10 CCDC170 ISYNA1 RNF115

Column: 41525_2019_112_MOESM3_ESM.txt--hgnc_symbol
Caption: binding by TargetScan, allele-specific context++ scores were generated, which revealed that a total of 3**1**  Supplementary Dataset 1
Genes (19): ABHD8 ANKLE1 ATG10 ATXN7 CCDC170 CD160 COX11 ELL FRY ISYNA1 MDM4 MIER3 PSMD6 RALY RNF115 RNF146 SETD9 SLC4A7 TOM1L1

Column: 41525_2019_112_MOESM4_ESM.txt--hgnc_symbol
Caption: To assess how many of the 5**2**  Supplementary Dataset 2
Genes (24): ABHD8 AKAP9 ANKLE1 ATG10 ATXN7 BABAM1 CCDC170 CD160 CHEK2 COX11 EFEMP2 ELL FRY ISYNA1 MDM4 MIER3 PSMD6 RALY RNF115 RNF146 SETD9 SLC4A7 SSBP4 TOM1L1
